Gene lists read by software from the paper's tables and supplementary files (Rummagene). Names were converted to human gene symbols, whatever the organism studied; row order is not kept.

Genes (7): APOC3, DEFA1, RRBP1, AHSG, PSMB3, IQGAP1, LIPA
Column: ijms-25-03560.nxml-Table_2-Gene_Name

Genes (6): TNC, PAICS, FBN1, RRBP1, HMGB2, VCAN
Column: ijms-25-03560.nxml-Table_3-Gene_Name

Genes (7): KRT10, KRT2, KRT1, KRTDAP, MGP, KRT9, COL6A3
Column: ijms-25-03560.nxml-Table_4-Gene_Name

Genes (6): KRT2, KRT9, KRT1, COL6A3, KRT10, F2
Column: ijms-25-03560.nxml-Table_5-Gene_Name

Genes (11): KRT2, CLSTN1, LAMA4, F2, LMNA, KRTDAP, PTX3, KRT9, KRT1, KRT10, PAICS
Column: ijms-25-03560.nxml-Table_6-Gene_Name

Paper: PMC10971221
